Paper: PMC10777995
Gene lists read by software from the paper's tables and supplementary files (Rummagene). Names were converted to human gene symbols, whatever the organism studied; row order is not kept.

Column: cancers-16-00042.nxml--Antigens
Caption: we report the results of the mail trials that have been published [32]. Finally, **Table 3**  AML target antigensCD7CD33CD70CD84CD93CD123CLL1FLT3FRβh8F4LILRB4NKG2DSiglec-6TIM-3WT1
Genes (5): CD33, CLEC12A, IL3RA, KLRK1, TWIST1

Column: cancers-16-00042.nxml--Target_Antigens
Caption: we report the results of the mail trials that have been published [32]. Finally, **Table 3**  AML target antigensCD7CD33CD70CD84CD93CD123CLL1FLT3FRβh8F4LILRB4NKG2DSiglec-6TIM-3WT1
Genes (10): CD33, CD7, CD70, CD84, CD93, FLT3, IL3RA, KLRK1, LILRB4, WT1
